Gene lists read by software from the paper's tables and supplementary files (Rummagene). Names were converted to human gene symbols, whatever the organism studied; row order is not kept.

Genes (10): EGFR, FAT1, FAT4, KEAP1, KRAS, LRP1B, NF1, SETBP1, STK11, TP53
Column: v1.xml-Table_1-Mutations

Paper: PMC9847512
